Paper: PMC4448690 (part 1 of 2)
Gene lists read by software from the paper's tables and supplementary files (Rummagene). Names were converted to human gene symbols, whatever the organism studied; row order is not kept.

Column: srep09737-s3.xlsx-Genes_in_GO_study-GENE_ID
Caption: Supporting Information
Genes (108): ABCA3, ADAMTSL1, AGAP6, AGRN, ANKRD34A, ANPEP, ATF3, ATG10, CA9, CCDC148, CFAP20DC, CLBA1, CMPK2, COL1A2, COL6A2, CPZ, CUL4B, DENND6B, DHCR7, DSP, DUSP2, ECM1, EGR1, EGR3, ENTPD1, ESRP2, FAM161A, FASN, FBXO33, FOS, GADD45B, HDAC9, HERC5, HERC6, HLA-B, HPSE2, HRCT1, IER2, IFI44, IFIH1, ITGA10, JUN, JUNB, KLF2, KLF4, KRT31, LDLR, LMNA, MAP3K8, MELTF, MIA2, MOGS, MRC2, MVD, NAGLU, NCAPG2, NEK3, NIM1K, NPAS4, NR4A1, NR4A3, NUDT13, NUDT6, PHLDA1, PITPNM2, PLA2R1, PLOD1, PLXNB3, POR, PRH2, PRSS3, PSG1, PTGS2, QSOX1, RABGAP1L, RGS2, RIPOR3, RSRP1, SCAND3, SCARB1, SERTAD1, SHC3, SLC15A3, SLC2A1, SLC38A10, SLFN12L, SP110, SPACDR, SPAG4, SSC5D, THBS3, TLL2, TMEM132A, TOR3A, TPCN2, TPM4, TRIB1, TRPV2, TTC21A, TTC39B, ULBP3, URI1, XAF1, XIRP1, XYLT2, ZNF177, ZNF19, ZNF783

Column: srep09737-s3.xlsx-Genes_in_GO_study-GENE_ID_1
Caption: Supporting Information
Genes (1795): ABCA1, ABCA3, ABCB8, ABCC2, ABHD13, ABHD15, ABHD17A, ABHD17C, ABHD2, ABHD5, ABRAXAS1, ABT1, ACBD5, ACER2, ACOT13, ACTN1, ACTR1B, ACTRT3, ACVRL1, ADAMTS6, ADAR, ADCY9, ADIPOR2, ADNP2, ADPRS, ADRA1B, ADRA1D, ADSL, AEBP2, AFAP1, AFF2, AGBL5, AGFG1, AGO2, AGO3, AGPAT1, AHNAK, AK4, AKIRIN1, AKIRIN2, AKR7A2, ALDH3A2, AMBRA1, AMMECR1L, AMOTL2, AMPD2, AMPD3, AMZ2, ANAPC1, ANAPC10, ANAPC13, ANAPC15, ANAPC5, ANKAR, ANKH, ANKRD13A, ANKRD17, ANKRD33B, ANKRD34A, ANKRD40, ANKRD42, ANO10, ANO3, ANXA7, AP1G1, AP1S2, AP2S1, AP5B1, AP5S1, APBA2, APEX2, APOLD1, APPL2, ARF6, ARHGAP12, ARHGAP22, ARHGAP24, ARHGAP31, ARHGAP42, ARHGDIA, ARHGEF11, ARHGEF9, ARID3A, ARID4A, ARL10, ARL15, ARL16, ARL17A, ARL2BP, ARL4A, ARL6, ARL6IP6, ARLN, ARMC2, ARPIN-AP3S2, ARRDC2, ARRDC4, ASAH2B, ASB1, ASB13, ASB7, ASCC2, ASF1B, ASH2L, ASPSCR1, ATAD3A, ATF1, ATF2, ATG10, ATG16L1, ATL1, ATOSA, ATP23, ATP2B4, ATP6V1C1, ATP6V1H, ATP9A, ATPSCKMT, ATXN1L, ATXN7L3, AZIN1, B4GALNT4, B4GALT7, BACE1, BAIAP2L1, BANP, BARD1, BASP1, BBS12, BCAR1, BCAR3, BCAS2, BCAS4, BCL10, BCL2L13, BCL2L2, BCL6, BCL7A, BDNF, BFAR, BICRAL, BIN3, BLOC1S6, BLTP2, BMAL1, BMP2K, BOK, BORCS6, BRAF, BRD1, BRD3, BRWD1, BRWD3, BTAF1, BTBD2, BTBD3, BTD, BTF3L4, BUB3, BUD13, C11orf24, C12orf75, C16orf95, C18orf32, C1QTNF5, C1QTNF6, C1orf198, C1orf53, C2CD3, C2orf42, C2orf68, C3orf38, C4orf36, C5orf15, C5orf24, C7orf25, C9orf72, C9orf85, CABLES2, CACNA1C, CACNB3, CALM1, CALM2, CALU, CAP1, CAPN10, CAPN15, CAPRIN2, CARS2, CASC3, CASK, CAV1, CAV2, CAVIN1, CBFA2T2, CBFB, CBX6, CC2D1B, CCDC112, CCDC117, CCDC125, CCDC126, CCDC134, CCDC137, CCDC174, CCDC71, CCDC71L, CCDC74A, CCDC81, CCDC85A, CCDC85C, CCN1, CCNB1IP1, CCNC, CCND1, CCNF, CCNI, CCNJL, CCNY, CCSER2, CCT2, CCT3, CD2AP, CD44, CDC25A, CDC42EP1, CDC42EP2, CDC42EP3, CDC42EP4, CDCA2, CDCA4, CDIN1, CDK1, CDK12, CDK19, CDK2, CDK20, CDKN1B, CDKN2C, CDPF1, CDR2, CDS2, CDT1, CENPA, CENPH, CENPL, CENPM, CENPN, CEP112, CEP15, CEP162, CEP295, CEP83, CEP85L, CEP95, CERK, CFAP68, CFL2, CHAC1, CHCHD5, CHD3, CHEK1, CHFR, CHLSN, CHN1, CHST12, CHST2, CHSY1, CIPC, CKAP4, CKS2, CLHC1, CLN8, CLOCK, CLPB, CLPTM1L, CLTB, CMC1, CMKLR2, CNBP, CNDP2, CNIH1, CNKSR3, CNN3, CNOT11, CNOT12, CNP, CNPY3, CNTLN, COA1, COA6, COA7, COBLL1, COMMD1, COMMD10, COMMD4, COMMD7, COMMD8, COQ7, COQ8A, CORIN, COX10, COX18, COX7A1, COX7A2, CPM, CPOX, CPSF6, CREB1, CREM, CRK, CRLF3, CRLS1, CRPPA, CSF1, CSNK1A1, CSNK1D, CSNK1G2, CSRP2, CSTF1, CSTF3, CTC1, CTDSP1, CTDSP2, CTF1, CTH, CTHRC1, CUL4B, CXCL2, CXCL8, CYBRD1, CYCS, CYFIP2, DAB2, DACT1, DAGLB, DARS2, DBNDD1, DCAF12, DCAF16, DCAF5, DCK, DCLK2, DCLRE1C, DCP1A, DCTN4, DCTN5, DCUN1D2, DCUN1D4, DCUN1D5, DDAH1, DDR2, DDX19A, DDX56, DDX59, DENND2B, DENND3, DENND5A, DEPDC5, DERA, DGCR8, DGKI, DHDDS, DHX30, DIAPH1, DIMT1, DIP2A, DIPK1A, DKK1, DLAT, DLC1, DLG5, DLGAP5, DMAC2, DMTF1, DNAH11, DNAJA3, DNAJB12, DNAJB6, DNAJC22, DNAJC5, DNAJC6, DNHD1, DNM2, DOP1A, DORIP1, DPP7, DPY30, DR1, DRAM1, DRC8, DRC9, DROSHA, DSE, DSTN, DTWD1, DUS1L, DUS3L, DUSP10, DUSP14, DUSP16, DUSP3, DUSP5, DUSP7, DYNC2I2, DYRK1B, DYRK2, DYRK3, DZIP1L, ECE1, ECH1, ECI2, ECSIT, EDA2R, EDN1, EED, EEF1A2, EEF1AKMT2, EEF2K, EFCAB11, EFNB1, EFNB2, EFR3B, EHD1, EHD4, EIF2AK3, EIF2AK4, EIF2S3, EIF3J, EIF4A3, EIF4E, EIF4EBP1, EIF4ENIF1, EIF4H, ELK3, ELL3, ELP4, EMC3, EMD, EMP1, EMSY, ENDOV, ENO3, ENSA, EOLA2, EPHA4, EPM2AIP1, EPPK1, EPS8L2, ERCC8, ERGIC1, ERLIN2, ETAA1, ETS1, ETV4, ETV6, EVA1A, EVL, EXOSC2, EXOSC6, EXT1, EXTL2, EYA3, EZR, F2R, F3, FAAP100, FAM114A1, FAM120A, FAM13A, FAM151B, FAM162B, FAM168A, FAM171B, FAM177A1, FAM180A, FAM20C, FAM222B, FAM24B, FAM53B, FAM89A, FANCC, FANCF, FAR2, FAXC, FBH1, FBRS, FBXL14, FBXL18, FBXL19, FBXL4, FBXL5, FBXO11, FBXO22, FBXO25, FBXO34, FBXO42, FBXO46, FBXW11, FBXW7, FCF1, FCHO2, FCRLB, FGD6, FGF1, FGF5, FGFR1, FGGY, FH, FHIP2B, FHL2, FIP1L1, FKBP14, FLYWCH2, FMC1-LUC7L2, FMN2, FMNL1, FNBP1L, FOSL1, FOSL2, FOXD1, FOXF1, FOXF2, FOXK2, FOXL1, FPGS, FRMD5, FRMD8, FRRS1, FRYL, FSD1L, FSTL1, FURIN, FYCO1, FZD2, FZD7, G3BP1, GAB2, GALM, GALNT5, GAN, GAPDH, GAS1, GAS2L3, GAS6, GATA2, GATAD2B, GCC1, GCFC2, GCN1, GCNT4, GDAP2, GEM, GFOD1, GFOD2, GGPS1, GJC1, GLI2, GLIS1, GLIS2, GLRX2, GLRX3, GLRX5, GLS, GLT8D1, GLYATL2, GLYCTK, GMEB1, GMEB2, GNA11, GNA12, GNAI1, GNAQ, GNE, GNG12, GNL3L, GNPDA1, GNPNAT1, GOLGA3, GOLPH3, GORASP2, GOSR1, GPATCH11, GPATCH8, GPC1, GPHN, GPR107, GPR135, GPR155, GPR157, GPR160, GPR173, GPR176, GPR39, GPRC5A, GPSM3, GPT2, GRAMD1B, GRAMD2B, GRB2, GREM2, GRK5, GSDMD, GSE1, GSTO2, GTF2A1, GTF2E1, GTF2IRD1, GTF3C5, GTF3C6, GUK1, GULP1, H1-4, H2AC12, H2AC15, H2AC25, H2AC6, H2AZ1, H2AZ2, H2BC12, H2BC5, H2BC9, H3C11, H3C12, H3C6, H4C13, H4C16, H4C4, H4C5, H4C6, H6PD, HADH, HAPSTR1, HAUS2, HBS1L, HCCS, HDAC5, HDAC7, HDGF, HEATR6, HECW2, HEMK2, HEXIM2, HIGD1A, HIKESHI, HILPDA, HIP1, HIPK3, HJURP, HK1, HLX, HMBOX1, HMGB2, HMGCR, HMGN2, HMGXB4, HNRNPA0, HNRNPD, HNRNPLL, HPRT1, HRH1, HS1BP3, HS3ST3A1, HS3ST3B1, HSD17B8, HSDL2, HSF2, HSP90AA1, HUS1, HYAL2, ID1, ID3, IDI1, IFFO2, IFITM2, IFNE, IFNGR2, IFT46, IFT74, IGFBP2, IGFBP4, IGFBP5, IKBKB, IL11RA, IL17RE, IL4R, ILRUN, IMPA2, INCENP, INIP, INPPL1, INTS15, INTU, IP6K1, IPO5, IPPK, IRAG1, IRAK1BP1, IRAK2, IRAK3, IRF1, IRF2, IRF2BP2, IRF2BPL, IRS1, ISY1-RAB43, ITGA3, ITGA5, JADE2, JMJD1C, JOSD1, JPH2, JRKL, KANK1, KANK3, KANSL1, KANSL1L, KANSL2, KAT5, KAT6B, KAT7, KATNAL1, KATNBL1, KBTBD8, KCMF1, KCNK1, KCNRG, KCTD1, KCTD13, KCTD5, KCTD7, KCTD9, KDM3B, KDM5D, KEAP1, KHDC4, KHDRBS3, KIAA0513, KIAA1217, KIAA2013, KIF18A, KIF18B, KIF20B, KIF4B, KIRREL1, KLF10, KLF13, KLF16, KLF7, KLHL12, KLHL27, KMT5A, KNSTRN, KPNA1, KPNA2, KPTN, KRABD3, KRT8, KRT80, KRTAP2-3, L3HYPDH, LACTB, LAGE3, LAMB3, LARP4B, LARP6, LASP1, LAYN, LBR, LCMT2, LDB2, LEMD2, LETM1, LETM2, LIG3, LIN7C, LITAF, LMNA, LMNB1, LMNB2, LMO4, LMO7, LMOD1, LONP2, LPAR1, LPCAT1, LPCAT3, LPIN2, LPXN, LRFN3, LRIG3, LRP10, LRP6, LRRC20, LRRC23, LRRC57, LSM12, LSM14A, LSM5, LY75-CD302, LYPD6, MACIR, MAD2L1, MAFG, MAFK, MAGEF1, MAGOHB, MAMDC2, MAML3, MAN2C1, MAP2K1, MAP3K13, MAP3K4, MAP4K2, MAP7D1, MAPK1IP1L, MAPKAP1, MAPKAPK2, MAPKAPK5, MARCKS, MARK3, MARVELD1, MASP1, MAST3, MB21D2, MBTD1, MCCC2, MCFD2, MCL1, MCM4, MCPH1, MCRIP1, MCUB, MCUR1, MDH1, MEAK7, MED18, MED21, MED24, MED9, MEMO1, MESD, METAP1D, METRN, METRNL, METTL13, METTL15, METTL2A, METTL9, MFHAS1, MGST1, MIB2, MICALL1, MIDEAS, MIEF1, MIEF2, MIF, MITF, MKKS, MKNK2, MKX, MLEC, MLLT11, MLLT6, MMAA, MMACHC, MMD, MMP19, MNT, MOCS1, MOCS2, MOGS, MORF4L1, MPP7, MPPE1, MRC2, MREG, MRM3, MRNIP, MRPL19, MRPL3, MRPL42, MRPL44, MRPL48, MRPL53, MRPS11, MRPS17, MRPS21, MRPS30, MRTFB, MSANTD3, MSH3, MSI2, MSL1, MST1, MSTO1, MTAP, MTERF2, MTF1, MTHFD1L, MTIF3, MTMR3, MTMR4, MTO1, MTPAP, MTRR, MTX1, MTX2, MUC12, MXD1, MXD4, MXI1, MXRA7, MYCBP, MYEF2, MYH10, MYL12A, MYLK, MYO1C, MYO1D, MYO1E, MYPN, MZT2A, N4BP1, NAA20, NAA35, NAA38, NAB2, NABP1, NAGLU, NAPA, NAPG, NARS2, NAV2, NAXE, NBEA, NBEAL1, NBPF1, NBPF15, NBPF20, NBPF3, NBPF9, NCAPD2, NCAPG2, NCK1, NCOA2, NCOA5, NDEL1, NDST1, NDUFAF2, NDUFS1, NECAP1, NECTIN2, NEDD9, NEMP2, NEU3, NEURL1B, NF2, NFATC4, NFE2L1, NFE2L3, NFKBIZ, NFX1, NGRN, NIBAN2, NIPAL3, NKIRAS1, NLGN1, NOAZFP, NOCT, NOL12, NOL6, NOP14, NOTCH2, NPHP1, NPHP3, NPTN, NPTX1, NR2F1, NR2F2, NRF1, NRG1, NRP2, NSD2, NSUN4, NTMT1, NTN4, NUAK1, NUBP1, NUBP2, NUDCD3, NUDT12, NUDT13, NUDT16, NUDT6, NUP35, NUP37, NXNL2, NXPE3, NXT1, ODC1, OGT, OLA1, OPA3, OPHN1, ORC6, ORMDL1, OSGIN2, OSR1, OTUD7B, OTULIN, OXCT1, OXSR1, PACSIN2, PAF1, PAFAH1B2, PAICS, PAK1, PAN3, PAPLN, PAQR5, PAQR7, PARD3B, PARD6G, PARP1, PARVA, PBDC1, PCDH18, PCDH9, PCGF3, PCIF1, PCNX3, PCSK7, PCYOX1, PCYT1A, PDE5A, PDHX, PDLIM7, PDPK1, PDSS1, PDXDC1, PEX10, PEX19, PEX26, PFDN4, PFKFB4, PFN2, PGAP1, PGBD4, PGPEP1, PGRMC1, PHACTR2, PHAF1, PHC2, PHETA1, PHF12, PHF2, PHF20, PHKA1, PHKA2, PHKB, PHLDA1, PHLDA3, PHLDB1, PHRF1, PI4KB, PIGG, PIGK, PIGM, PIGV, PIK3CD, PIKFYVE, PINK1, PIP4K2A, PIP5K1A, PITPNM2, PITRM1, PKD1, PKN3, PKNOX1, PLEKHG2, PLEKHG4, PLEKHM1, PLEKHO1, PLIN3, PLK4, PLSCR1, PLXNA1, PMAIP1, POC1A, POC1B, POFUT3, POLH, POLM, POLQ, POLR1E, POLR1H, POLR2D, POLR3D, POLR3E, POLR3G, POLR3GL, POLR3H, POMGNT1, POMP, POMZP3, POP1, POP5, POR, PPA2, PPFIA1, PPIB, PPIE, PPM1H, PPM1K, PPP1R18, PPP1R3C, PPP1R8, PPP1R9B, PPP2CA, PPP2R1A, PPP4R1, PPWD1, PRC1, PRDM1, PRDM4, PRDM5, PRDX4, PRICKLE2, PRIM2, PRKACB, PRKCA, PRKCE, PRKG1, PRKRA, PRMT2, PRMT6, PRORP, PRPF3, PRPF38A, PRPH2, PRPS1, PRPS2, PRR16, PRR3, PRR5L, PRRC1, PRRC2A, PRSS12, PRSS23, PRXL2B, PSAT1, PSCA, PSD3, PSG8, PSG9, PSMA5, PSMC3IP, PSMD14, PSMD5, PSMG1, PSTPIP2, PTBP2, PTBP3, PTCD2, PTGES3, PTOV1, PTP4A2, PTPMT1, PTPN1, PTPN13, PTPN14, PURA, PXK, PXN, PYCR3, QNG1, RAB11FIP5, RAB18, RAB1A, RAB28, RAB30, RAB31, RAB34, RAB35, RAB40C, RAB4A, RAB5B, RAB9A, RABEPK, RABGAP1L, RABGEF1, RABL2B, RAD23B, RAD54L2, RAF1, RAI1, RALGAPB, RANBP3, RAP1GDS1, RAP2B, RAP2C, RAPH1, RARA, RASGRP1, RASSF3, RBBP5, RBM15, RBM23, RBM24, RBMS3, RCAN1, RCAN3, RCE1, RCOR3, RDH14, RELB, RELL1, REPIN1, RETSAT, RFC3, RFT1, RFWD3, RFX2, RGMB, RHOBTB1, RHOBTB3, RHOF, RHOT1, RHOU, RIC1, RIMKLB, RIMOC1, RIN2, RINT1, RIOK3, RIPK1, RIT1, RMDN2, RMI2, RMND5A, RMND5B, RNF11, RNF114, RNF115, RNF152, RNF185, RNF216, RNF4, RNF41, RNPC3, ROMO1, ROR1, RPE, RPIA, RPL17-C18orf32, RPL28, RPP14, RPS26, RPS6KA1, RPUSD4, RRP36, RRP8, RRS1, RSL24D1, RSPH3, RTEL1, RTL6, RUBCN, RUMY4, RUNDC1, RUSC2, RUSF1, RWDD2B, RXRA, S100A16, S100A2, S1PR1, SALL1, SAMD11, SAMD12, SAMD4A, SAP30, SASH1, SATB2, SBF2, SCAF8, SCAI, SCD, SCFD1, SCMH1, SCRN1, SCYL1, SDF2L1, SDHC, SDR39U1, SEC23IP, SEC24B, SEC24C, SECISBP2, SELPLG, SEMA3A, SEMA3B, SEMA6C, SENP7, SERBP1, SERHL2, SERINC3, SERINC5, SERP1, SERPINB7, SESN1, SETD1B, SETD3, SFR1, SFXN1, SFXN3, SGCD, SGIP1, SH2D5, SH3BGRL, SH3BGRL2, SH3BP5, SH3BP5L, SH3PXD2B, SHB, SHC3, SHF, SIAH1, SIAH2, SIN3A, SIRT5, SKA1, SKI, SKIDA1, SLAIN2, SLC16A2, SLC16A4, SLC16A7, SLC17A5, SLC25A1, SLC25A10, SLC25A16, SLC25A30, SLC25A33, SLC25A44, SLC25A51, SLC27A3, SLC31A2, SLC35A1, SLC35A4, SLC35D1, SLC35E2B, SLC35E3, SLC35F2, SLC35F3, SLC35G2, SLC39A1, SLC39A11, SLC39A13, SLC3A2, SLC41A1, SLC41A3, SLC46A1, SLC4A3, SLC60A2, SLC71A1, SLC7A11, SLC8A1, SLF1, SLX4IP, SMAD1, SMAD2, SMAD4, SMAD7, SMAGP, SMIM14, SMIM19, SMIM29, SMIM30, SMNDC1, SMU1, SMUG1, SNAI2, SNAP23, SNRNP200, SNRNP25, SNRPA1, SNRPD1, SNRPN, SNX29, SNX33, SNX5, SOCS1, SOCS5, SOCS6, SORT1, SOWAHC, SOX12, SPATS2L, SPCS2, SPG7, SPICE1, SPIN1, SPINDOC, SPPL3, SPRED1, SPRED2, SPRED3, SPRY2, SPRY4, SPRYD3, SPTAN1, SRD5A1, SRD5A3, SRF, SRGN, SRPRB, SRSF10, SRSF6, SRSF7, SS18, SSBP3, SSH1, SSTR1, STAM, STAMBPL1, STARD13, STARD3NL, STARD7, STARD8, STAT5B, STIM2, STK17A, STK35, STK38L, STK40, STMP1, STOM, STRN3, STXBP6, SUB1, SUGT1, SUN2, SUPT4H1, SWAP70, SYNC, SYNE3, SYNJ2, SYNPO2, SYNRG, SYPL1, SYT16, TADA2B, TAF1, TAF11, TAF1B, TAF5, TAF6L, TAF9B, TAGLN, TANGO2, TAPBP, TAS2R14, TBC1D1, TBC1D14, TBC1D5, TBC1D8, TBCA, TBL1X, TBX2, TBX3, TCEA1, TCF20, TCF25, TCF4, TCF7L2, TCP11L1, TCP11L2, TDRD3, TEAD3, TEAD4, TECPR2, TEF, TET1, TEX2, TFAP2A, TFAP4, TFDP1, TGFBR2, TGFBRAP1, TGIF1, THAP7, THG1L, THOC2, THOC5, THSD4, TIAM2, TICAM2, TIMM10B, TIMM17A, TIMM21, TIMM8A, TIMP2, TJP2, TK2, TLE1, TLE3, TLE4, TLNRD1, TMCC1, TMED2, TMED3, TMEM106A, TMEM126A, TMEM126B, TMEM128, TMEM129, TMEM131L, TMEM135, TMEM138, TMEM158, TMEM161B, TMEM167B, TMEM219, TMEM220, TMEM248, TMEM263, TMEM35B, TMEM39A, TMEM39B, TMEM65, TMEM80, TMEM9B, TMPO, TNFRSF19, TNFSF4, TNIP1, TNK2, TNPO3, TNRC18, TNRC6C, TNS3, TOM1L2, TOMM6, TOR4A, TP53BP2, TP53RK, TPBG, TPCN2, TPD52L2, TPGS1, TPM1, TPM4, TPST2, TPX2, TRA2B, TRAF3IP2, TRAF7, TRAM1L1, TRAM2, TRAPPC10, TRAPPC3, TRDMT1, TRIM13, TRIM27, TRIM37, TRIM39, TRIM61, TRIM66, TRIM7, TRIO, TRMO, TRMT2B, TRPA1, TRPC6, TSEN15, TSHZ1, TSLIG2, TSPAN5, TTC32, TTC39C, TTC5, TTC7A, TTF2, TTK, TTPAL, TUBB, TUBB6, TUBD1, TUBGCP2, TUBGCP3, TUBGCP5, TULP4, TUT7, TWIST2, TXLNA, TYRO3, UBAP1, UBE2B, UBE2D3, UBE2D4, UBE2E2, UBE2H, UBE2J2, UBE2N, UBE2O, UBE2Q1, UBE2R2, UBE2T, UBE2W, UBE2Z, UBL7, UBN2, UBP1, UBTD2, UCK2, UGDH, UNC13B, UPF3A, UPRT, URGCP, URI1, URM1, USF1, USP15, USP19, USP22, USP28, USP3, USP36, USP38, USP42, UST, UTP23, UVSSA, UXT, VAC14, VAMP4, VANGL1, VAPA, VASH1, VEPH1, VKORC1L1, VMA21, VOPP1, VPS26C, VPS33A, VPS37B, VPS37C, VPS51, VPS53, VTA1, VTI1A, VWA8, WAC, WARS2, WDPCP, WDR1, WDR13, WDR25, WDR33, WDR37, WDR4, WDR53, WDR5B, WDR82, WDR83, WDR89, WDTC1, WEE1, WHAMM, WIPI2, WNT5A, WNT5B, WRNIP1, WSB2, WTIP, XBP1, XPNPEP1, XTBD1, XYLT2, YAE1, YIPF4, YJU2B, YOD1, YPEL3, YY1, ZBED4, ZBED5, ZBTB14, ZBTB18, ZBTB2, ZBTB20, ZBTB3, ZBTB42, ZBTB45, ZBTB46, ZBTB5, ZBTB7B, ZC3H4, ZC3H6, ZC3HAV1L, ZC4H2, ZCCHC24, ZCCHC9, ZDHHC21, ZDHHC4, ZER1, ZFAND3, ZFAND6, ZFAT, ZFC3H1, ZFP36L1, ZFP82, ZFTRAF1, ZHX2, ZHX3, ZMAT3, ZNF101, ZNF107, ZNF124, ZNF133, ZNF134, ZNF177, ZNF200, ZNF213, ZNF219, ZNF227, ZNF232, ZNF250, ZNF267, ZNF276, ZNF3, ZNF333, ZNF337, ZNF34, ZNF367, ZNF383, ZNF395, ZNF397, ZNF410, ZNF417, ZNF431, ZNF469, ZNF496, ZNF506, ZNF511, ZNF516, ZNF529, ZNF532, ZNF543, ZNF544, ZNF558, ZNF559-ZNF177, ZNF562, ZNF564, ZNF574, ZNF598, ZNF619, ZNF629, ZNF639, ZNF672, ZNF680, ZNF689, ZNF697, ZNF699, ZNF70, ZNF701, ZNF703, ZNF708, ZNF717, ZNF721, ZNF74, ZNF746, ZNF749, ZNF77, ZNF777, ZNF785, ZNF786, ZNF79, ZNF8, ZNF816, ZNF823, ZNF827, ZNF846, ZNF880, ZNF90, ZSCAN22, ZSCAN23, ZSCAN30, ZSCAN31, ZSCAN5A, ZSCAN9, ZSWIM4

Column: srep09737-s3.xlsx-Genes_in_GO_study-GENE_ID_2
Caption: Supporting Information
Genes (58): ANKRD34A, ATF3, BAG6, CERT1, CLCN7, COL1A2, DAGLB, DENND6B, DRC9, DUSP8, DYNLL1, EAF2, EFCAB7, EGR1, EGR3, ESF1, ESRP2, FAM161B, FAM228B, FASN, HERC5, IFIH1, JUN, JUNB, KLF2, LDLR, LMF2, MMP10, MOGS, MRC2, MTHFD2L, MVD, MX1, NAGLU, NCOA7, NOC4L, NR4A1, PLOD1, PLXNB3, POR, PTGS2, QSOX1, RAB26, ROM1, RPS27A, SCAND3, SEBOX, SEMA6C, SERPINI1, SERTAD1, SGSH, SKIC2, SLC2A1, SLC9A5, SQSTM1, UBE3A, VTN, XAF1

Column: srep09737-s3.xlsx-Genes_in_GO_study-GENE_ID_3
Caption: Supporting Information
Genes (1169): AAMDC, ABCF1, ABHD13, ABHD17C, ABT1, ACACA, ACAD11, ACIN1, ACOT13, ACP1, ACTA2, ACTN1, ACTR1B, ADAMTS6, ADAR, ADH5, ADIPOR2, AFF1, AFG2A, AGO3, AHSA1, AIRIM, AKR7A2, ALDH3A2, ALDH6A1, ALG12, ALG2, AMBRA1, AMMECR1L, AMN1, AMZ2, ANAPC10, ANAPC13, ANAPC15, ANAPC5, ANKLE2, ANKRA2, ANKRD13A, ANKRD34A, ANKRD40, ANKS1A, ANO8, ANTKMT, AP1G1, AP3S1, AP5S1, APEX2, APOLD1, AREL1, ARF1, ARFIP2, ARFRP1, ARHGAP12, ARHGAP22, ARHGAP31, ARHGDIA, ARID3B, ARID4A, ARL10, ARL15, ARL16, ARLN, ARPC5, ARSK, ASB1, ASCC2, ASF1B, ASH2L, ASPM, ASXL1, ATAD3A, ATF1, ATF2, ATG4A, ATL1, ATP5PF, ATP6V1H, ATPSCKMT, ATXN1, ATXN1L, ATXN7L3, AURKA, AZIN1, B3GALT6, B9D1, B9D2, BAG4, BAP1, BARD1, BBIP1, BCAR3, BCL10, BCL2L13, BCL6, BFAR, BIN3, BLOC1S3, BLOC1S6, BLTP2, BMAL1, BMP2K, BOLA3, BRAF, BTAF1, BTBD7, BUB1, C11orf24, C12orf75, C16orf95, C1orf122, C1orf198, C1orf53, C21orf58, C2orf42, C3orf18, C4orf46, C5orf15, C8orf58, CACNB1, CACNB3, CALM1, CALM2, CALU, CAMTA2, CAP1, CAPN10, CASC3, CAV1, CAV2, CBFB, CBLN3, CC2D1A, CC2D1B, CCDC25, CCDC40, CCDC77, CCDC85A, CCN1, CCNB1IP1, CCNF, CCNI, CCNY, CCT5, CD2AP, CD302, CDC42EP4, CDC45, CDCA2, CDCA3, CDCA5, CDK19, CDKN1B, CDKN2C, CDON, CDPF1, CDT1, CENPN, CEP15, CEPT1, CERK, CFL2, CHAC1, CHAF1A, CHCHD4, CHCHD5, CHN1, CHSY1, CIART, CIPC, CKS2, CLCN7, CLHC1, CLN8, CLPTM1L, CMC1, CMC2, CNBP, CNIH1, CNN3, CNOT11, CNOT8, CNOT9, CNP, COA6, COA7, COBLL1, COG5, COMMD10, COMMD4, COQ8A, COQ9, COX10, COX20, COX7A1, CREB3, CREBZF, CREM, CRLS1, CRPPA, CSNK1G2, CSNK1G3, CSRP2, CSTF1, CTDSP1, CTDSP2, CTDSPL, CTH, CTU2, CUTC, CYB5D2, CYBRD1, CYCS, DAB2, DAGLB, DARS2, DCAF12, DCAF16, DCK, DCLK2, DCLRE1B, DCP1A, DCTN5, DCUN1D2, DCUN1D3, DCUN1D5, DDX19B, DDX28, DDX56, DDX59, DEAF1, DENND2B, DENND3, DEPDC5, DESI1, DGCR8, DHFR2, DHRS12, DHX30, DIMT1, DIP2A, DIPK1A, DMTF1, DNAAF10, DNAJA3, DNAJC30, DOK1, DPY30, DR1, DRAM1, DRAM2, DRC9, DSE, DSTN, DUS3L, DUSP10, DUSP14, DUSP16, DUSP3, DUSP5, DVL1, DYNLT2B, DYRK3, DZIP3, E2F7, ECI2, EED, EFCAB11, EFNB1, EHD1, EHMT1, EHMT2, EIF1AD, EIF1AX, EIF2AK3, EIF4A3, EIF4E, EIF4H, EIPR1, ELOC, ELP4, ELP5, ELP6, EMC3, EMD, ENO3, ENTR1, EOLA2, EPM2A, EPS8L2, ERCC8, ERGIC1, ESYT2, ETS1, ETV4, EVI2B, EXOC7, EXT1, EXTL2, F3, FAAP20, FADS1, FAHD1, FAM111A, FAM114A1, FAM120AOS, FAM13A, FAM149B1, FAM151B, FAM168A, FAM177A1, FAM217B, FAM227A, FAM76B, FANCC, FANCF, FAR2, FBXL14, FBXL19, FBXL5, FBXO11, FBXO31, FBXO33, FBXO34, FBXO36, FBXO42, FBXO48, FBXO5, FBXW11, FBXW2, FBXW7, FCRLB, FGD6, FGF5, FHIP2B, FIGN, FMNL1, FOSL2, FOXD1, FOXF1, FOXM1, FOXP1, FUBP3, FURIN, FZD2, FZD7, G3BP1, GAB2, GALK2, GALNT6, GAPDH, GAS6, GATA2, GATAD2B, GBE1, GDPGP1, GEN1, GET3, GFOD2, GID8, GIN1, GIT2, GJC1, GJD3, GLI1, GLOD4, GLRX5, GLS, GLYCTK, GLYR1, GMCL1, GMEB1, GMEB2, GMPPA, GNE, GNPDA1, GNPNAT1, GOLPH3, GPATCH11, GPATCH8, GPBP1L1, GPC1, GPR107, GPR85, GPRC5A, GPSM2, GPSM3, GPT2, GPX8, GRK5, GSDMD, GSK3B, GTF2E1, GTF3C1, GTF3C5, GTF3C6, H1-5, H2AC12, H2AC25, H2AC6, H2AZ1, H2AZ2, H2BC12, H2BC5, H3C11, H3C12, H3C2, H3C6, H4C1, H4C2, H4C5, H4C6, HADH, HASPIN, HCCS, HDAC4, HDAC5, HDAC7, HDGF, HEATR6, HEMK1, HEXIM2, HILPDA, HIPK3, HJURP, HMGB2, HMGN2, HNRNPA2B1, HNRNPD, HPS5, HRH1, HSF2, HSP90AA1, HSPA1L, HYAL3, IBA57, ID1, ID3, IDH3G, IDI1, IFITM2, IFT20, IFT74, IKBKB, IKBKG, IL4R, ILRUN, INTU, IPPK, IRF2, IRF2BP2, IRF2BPL, IRGQ, ISG20L2, ITFG1, ITGA3, ITGA5, ITGB3BP, ITPRIP, JADE2, JMJD8, JOSD1, JPH2, JRKL, KANSL1, KAT5, KAT6B, KAT7, KATNB1, KCMF1, KCNAB2, KCNRG, KCTD15, KCTD16, KCTD7, KCTD9, KDM2B, KDM4D, KDM5D, KEAP1, KHDC4, KIAA0319L, KIAA0513, KIAA0586, KIF18A, KIF18B, KIF20B, KLF13, KLF7, KLHL12, KMT5A, KRTAP2-3, L3HYPDH, LASP1, LAYN, LBR, LEMD2, LETM1, LIG3, LIX1L, LMNB1, LMO4, LMOD1, LNP1, LNX2, LOXL1, LRFN4, LRP10, LRR1, LRRC41, LRRC57, LRRC8A, LRTOMT, LSM12, LSM14A, LSM5, LTAP1, LYRM1, LZTR1, MACIR, MAD2L1, MAFG, MAGOHB, MAGT1, MAN2C1, MAP3K11, MAP3K4, MAPK1IP1L, MAPK7, MAPKAPK2, MAPKAPK5, MASP1, MASTL, MBD5, MBTD1, MCFD2, MCL1, MCM3AP, MCM4, MCRIP1, MCUB, MCUR1, MDH1B, MED19, MED24, MED8, MEMO1, MESD, METTL1, METTL13, METTL25, METTL2A, METTL4, MFAP3, MGAT2, MGAT4B, MICALL1, MIDEAS, MIEF2, MIMS1, MIX23, MKX, MLEC, MLF2, MLLT11, MMAA, MMACHC, MMP10, MNT, MOCS2, MOCS3, MOGS, MORN1, MPG, MPST, MRC2, MRPL44, MRPS11, MRPS16, MRRF, MSANTD3, MSL1, MST1, MTG2, MTHFD1L, MTHFR, MTIF3, MTMR4, MTX1, MXD1, MXD4, MYCBP, MYL12A, MYO19, MYO1C, MYO1E, MZT1, MZT2A, N4BP1, NAA35, NAA38, NAB2, NACC1, NAGLU, NAV2, NAXE, NBEAL1, NBR1, NCDN, NCSTN, NDEL1, NDUFC1, NDUFS1, NEURL1B, NF2, NFATC4, NFE2L1, NIBAN2, NIF3L1, NIPAL3, NKIRAS1, NKIRAS2, NME7, NMT1, NOL7, NPTN, NR2F1, NR2F2, NRDC, NRP2, NSD2, NSMCE2, NSUN4, NTHL1, NUBP1, NUBP2, NUDCD2, NUDCD3, NUDT1, NUDT6, NUP133, NUP188, NUP37, NUP43, NUP54, NUP88, NUP98, NUSAP1, NUTF2, NVL, NXT1, OGT, OPA3, OPRL1, ORC4, ORMDL1, OSBP, OTUD7B, OXLD1, OXSR1, PACSIN2, PAF1, PAN3, PARP3, PARVA, PATZ1, PAWR, PBLD, PCDH18, PCID2, PCIF1, PCMT1, PCNX3, PCSK7, PCYT1A, PDCD7, PDE1C, PDGFRA, PDHX, PFDN6, PFKFB3, PFN2, PGAP1, PHF12, PHF2, PHF5A, PHKB, PHLDA1, PI4KB, PIGG, PIGV, PIK3IP1, PIP5K1A, PKNOX1, PLEKHG2, PLEKHG4, PLEKHO1, PLOD1, PLSCR1, PMAIP1, PMS2, PNO1, POFUT1, POLDIP3, POLE, POLE3, POLH, POLQ, POLR1C, POLR1H, POLR2I, POLR3D, POLR3H, POMGNT1, POMT2, POP1, POR, PPAT, PPIB, PPP1R18, PPP1R3D, PPP1R9B, PPP2CA, PPP2R1A, PPP3CC, PPP3R1, PPP4R1, PPP6R1, PPWD1, PRC1, PRDM10, PRDM5, PRKACB, PRKAR1B, PRKCA, PRKCE, PRKRA, PRORP, PRPF38A, PRR11, PRRC1, PRXL2C, PSAT1, PSMA5, PSMB3, PSMD14, PSMD5, PSME3IP1, PSMG1, PTBP3, PTGES3L-AARSD1, PTGR3, PTOV1, PTP4A2, PTPMT1, PUSL1, PWP1, QTRT2, RAB18, RAB22A, RAB2A, RAB2B, RAB35, RAB40C, RAB4A, RAB5B, RABEPK, RABGEF1, RABL2B, RAD1, RAD9B, RAF1, RANBP3, RAP1GDS1, RAP2B, RAPH1, RASSF1, RBBP4, RBM15, RBM23, RBM48, RCE1, RCHY1, RCOR3, RECQL5, RELB, RELL2, RFC3, RFT1, RFWD3, RFX3, RGP1, RHOBTB1, RHOBTB3, RIC8A, RIMOC1, RIOK3, RMDN3, RNF13, RNF135, RNF166, RNF167, RNF170, RNF185, RNPC3, ROMO1, RPGRIP1L, RPLP0, RPUSD1, RRS1, RSBN1, RSPRY1, RTL10, RTL6, RUBCN, RUMY4, RUNX2, RUSC2, RUSF1, RWDD4, S100A2, SAFB2, SALL1, SASH1, SBF2, SCAF8, SCD, SDE2, SDR39U1, SEC14L1, SEC22C, SEC24B, SEC24C, SECISBP2, SEMA3B, SENP7, SERINC5, SESN1, SET, SETD1B, SETD3, SETD5, SF3B3, SFR1, SGMS1, SH3GL1, SHF, SHLD2, SIAH2, SIN3A, SIPA1, SIRT3, SKA1, SKI, SKIC2, SKIDA1, SLAIN2, SLBP, SLC25A25, SLC25A32, SLC31A1, SLC35A4, SLC35E2B, SLC39A1, SLC39A13, SLC39A9, SLC41A1, SLC4A2, SLC4A8, SLC71A1, SLC75A1, SLC7A11, SLC9D1, SMAD7, SMAGP, SMCR8, SMIM14, SMIM19, SMIM29, SMNDC1, SMU1, SNAP23, SNAPC3, SNRNP200, SNRNP25, SNRNP40, SNRPA1, SNRPG, SNX29, SNX33, SNX5, SOCS2, SOWAHC, SOX12, SP2, SPA17, SPATS2L, SPG7, SPHK1, SPHK2, SPINDOC, SPRY2, SPRY4, SPRYD3, SPTAN1, SRD5A1, SREBF1, SRF, SSBP2, SSBP3, SSNA1, SSTR1, ST3GAL1, ST3GAL4, STARD3NL, STARD7, STAT5B, STK24, STK35, STK40, STOML1, STRADB, STRN4, STX10, SUFU, SUGCT, SUGT1, SUN2, SWI5, SYNC, SYPL1, TADA2A, TAF1, TAF11, TAF13, TAF5, TAF9, TAF9B, TAGLN, TBC1D14, TBC1D5, TBX2, TBX3, TCEA1, TCEANC2, TCF25, TCP1, TDG, TDP1, TDRD3, TEAD3, TECPR2, TGFBRAP1, TGIF1, THAP2, THAP7, THAP8, THG1L, THOP1, TIAL1, TIGAR, TIGD1, TIGD5, TIGD6, TIGD7, TIMM17A, TIMM21, TKFC, TLE4, TLNRD1, TM9SF1, TMCO1, TMED2, TMEM126A, TMEM126B, TMEM127, TMEM128, TMEM129, TMEM138, TMEM147, TMEM167A, TMEM203, TMEM219, TMEM223, TMEM237, TMEM263, TMEM39A, TMEM43, TMEM63B, TMEM70, TMEM87A, TNFAIP1, TNIP1, TNPO3, TNRC18, TOMM40, TOX, TOX4, TP53BP2, TP53INP1, TP53RK, TPD52L2, TPM1, TPM4, TRAF7, TRAM2, TRAPPC10, TRAPPC11, TRDMT1, TRIM39, TRIM4, TRIM46, TRIM7, TRIM8, TRMO, TRMT44, TRMT61A, TRPT1, TRUB2, TSEN15, TSEN54, TSHZ1, TSLIG1, TSLIG2, TSR3, TSSC4, TTC19, TTC32, TTC39C, TTI2, TUBB, TUBB6, TUBD1, TUBE1, TUBG1, TXLNA, TXNDC12, TYMP, TYMS, TYW1B, UBAP1, UBE2B, UBE2D3, UBE2J1, UBE2J2, UBE2M, UBE2N, UBE2Q1, UBE2R2, UBE2T, UBE2W, UBE2Z, UBE3D, UBFD1, UBL7, UBN1, UBN2, UBP1, UBQLN4, UBTD1, UBTD2, UGCG, UGDH, UPF3A, USF1, USF2, USP28, USP3, USP42, UTP18, VAC14, VPS26C, VPS37C, VPS45, VPS51, WAC, WARS2, WDR1, WDR25, WDR5B, WDR82, WDR89, WIPI2, WNT5A, WRNIP1, WSB2, XBP1, XPO5, XRCC3, XRN1, YY1, YY1AP1, ZBED4, ZBED5, ZBTB1, ZBTB14, ZBTB2, ZBTB20, ZBTB25, ZBTB4, ZBTB45, ZBTB47, ZC3H4, ZC3H6, ZC3HAV1L, ZCCHC9, ZDHHC3, ZDHHC4, ZFAND3, ZFAND6, ZFC3H1, ZFP36L1, ZFP36L2, ZFYVE21, ZFYVE26, ZNF133, ZNF148, ZNF184, ZNF213, ZNF219, ZNF227, ZNF250, ZNF276, ZNF319, ZNF337, ZNF367, ZNF397, ZNF398, ZNF408, ZNF410, ZNF417, ZNF449, ZNF45, ZNF490, ZNF526, ZNF529, ZNF532, ZNF543, ZNF544, ZNF561, ZNF562, ZNF565, ZNF574, ZNF575, ZNF598, ZNF639, ZNF654, ZNF668, ZNF672, ZNF691, ZNF697, ZNF706, ZNF74, ZNF740, ZNF75A, ZNF76, ZNF778, ZNF785, ZNF786, ZNF8, ZNF816, ZNF827, ZNF846, ZNF880, ZNF891, ZSCAN22, ZSCAN23, ZSCAN30, ZSWIM3, ZSWIM4
